Gene lists read by software from the paper's tables and supplementary files (Rummagene). Names were converted to human gene symbols, whatever the organism studied; row order is not kept.

Genes (1687): AAGAB AASS ABCA1 ABCF1 ABHD17B ABHD5 ABI3BP ABR ABTB1 ACBD6 ACER3 ACSL4 ACSS3 ACTA2 ACTB ACTN4 ADAMTS1 ADAMTS10 ADAMTS14 ADAMTS2 ADAMTS4 ADAMTS5 ADAMTS9 ADARB1 ADARB2 ADCY5 ADCY9 ADD3 ADGRD1 ADGRE5 ADGRG6 ADGRL2 ADGRL3 ADH1B ADH5 ADISSP AEBP1 AFAP1L2 AFF1 AFF2 AFG2A AFG3L2 AGAP1 AGFG1 AGTPBP1 AHR AHSA1 AKAP10 AKAP11 AKAP13 AKAP6 AKAP9 AKNA AKT3 ALDH2 ALKAL2 ALMS1 ANGPT1 ANGPT2 ANGPTL4 ANKIB1 ANKRD10 ANKRD12 ANKRD13C ANKRD28 ANKRD44 ANKUB1 ANO1 ANP32E ANXA2 AOC3 AP2A2 AP2B1 AP2S1 AP3D1 AP3M2 AP3S2 APBB2 APC APEX1 APOE APOL6 APOOL APPL1 ARB2A ARF1 ARF3 ARF5 ARFGEF2 ARHGAP10 ARHGAP15 ARHGAP42 ARHGAP6 ARHGDIB ARHGEF17 ARID1B ARID5B ARK2N ARL17B ARL6IP1 ARL6IP5 ARLN ARMC8 ARMCX4 ARMCX5-GPRASP2 ARNT ARPC1B ARPC2 ASPN ATE1 ATF3 ATG2A ATL2 ATOSA ATP11A ATP11B ATP13A3 ATP1A1 ATP1B3 ATP2B1 ATP5F1C ATP5ME ATP6AP2 ATP6V1H ATP8B1 ATP9B ATXN10 ATXN2 ATXN7L1 AUH AUTS2 AVPR1A B2M B3GNT2 BACH2 BAG3 BANP BBS9 BCAR1 BCAS3 BCKDHB BCL2 BCL2L13 BCL3 BEX3 BGN BHLHE40 BICD1 BIRC6 BKGD BLTP1 BMI1 BMP2 BMPER BMPR1A BMPR2 BRAF BRD4 BRI3 BRK1 BSDC1 BST2 BTBD9 BTG2 BTN3A2 BUD31 C11orf96 C12orf57 C1S C1orf21 C7 CAB39 CACHD1 CACNA1D CACNA1H CACNA2D3 CACNB2 CADPS2 CALCOCO1 CALCOCO2 CALCRL CALM1 CALM2 CALR CAMK2G CAND1 CARF CARMIL1 CASK CAVIN1 CAVIN3 CBFA2T2 CBL CBLB CBR4 CBX3 CBX7 CC2D2A CCAR1 CCDC102B CCDC124 CCDC186 CCDC68 CCDC80 CCDC91 CCL2 CCL21 CCN5 CCNB1IP1 CCND1 CCND2 CCND3 CCNI CD248 CD302 CD36 CD40 CD44 CD47 CD63 CD81 CD9 CDC27 CDC37L1 CDC40 CDC42 CDC42EP4 CDC42EP5 CDH11 CDH13 CDH19 CDK12 CDK13 CDK14 CDK17 CDK19 CDK2AP1 CDK6 CDKAL1 CDKL1 CDYL CEBPD CELF2 CEMIP2 CENATAC CENPC CEP350 CES1 CFH CFL1 CHCHD5 CHM CHPT1 CHRM2 CHST11 CHSY1 CHSY3 CIRBP CITED2 CLASP1 CLASP2 CLEC11A CLIC1 CLINT1 CLK1 CLN5 CMIP CMSS1 CMTM4 CNN3 CNNM2 CNOT2 CNOT4 CNOT7 CNTN4 CNTRL COA3 COL14A1 COL18A1 COL1A1 COL1A2 COL21A1 COL25A1 COL27A1 COL3A1 COL4A1 COL4A2 COL5A1 COL5A3 COL6A2 COL6A3 COL6A6 COL8A1 COMMD6 COPS6 CORO1C COX4I2 COX7A1 COX7B COXFA4 COXFA4L2 CPEB2 CPEB3 CPED1 CPLANE1 CPM CPSF6 CREB5 CREBBP CREBRF CREM CRIM1 CRIP1 CRIP2 CRIPT CRISPLD2 CRPPA CSGALNACT1 CSNK1E CSNK1G1 CSNK2B CSRNP1 CSRNP3 CTBP2 CTDSPL CTIF CTNNAL1 CYB5R3 CYBA CYCS CYGB CYP7B1 CYRIA CYSTM1 DAAM1 DAAM2 DAB2 DACH1 DCBLD2 DCN DCUN1D4 DCXR DDAH1 DDHD1 DDR2 DDX17 DDX27 DDX39B DDX3X DDX3Y DECR1 DENND2A DENND2B DENND3 DENND5B DENND6A DEPP1 DGCR2 DGKG DIAPH1 DIDO1 DISP1 DLC1 DLG2 DMD DMTF1 DMXL1 DNAAF9 DNAJA1 DNAJB1 DNAJC7 DNAJC9 DOCK10 DOCK4 DOCK5 DOK6 DPY19L2 DPYD DPYSL2 DSE DST DSTN DTNA DUSP1 DYNC1I1 DYNC2H1 DYNLL1 DYRK1A DZIP3 EBF1 EBF2 ECHDC2 EDRF1 EEF1A1 EFEMP1 EFEMP2 EFHD1 EFHD2 EFNA5 EFTUD2 EGFL6 EGFLAM EGFR EGR1 EHBP1 EID1 EIF1 EIF2AK3 EIF3I EIF3K EIF3M EIF4A1 EIF4E3 EIF4EBP2 EIF4G2 EIF5 EIF5A ELAVL1 ELL2 ELMOD3 ELN ELOVL5 EMP1 EMP2 ENAH ENOX1 ENOX2 ENPEP EP400 EPB41L1 EPB41L5 EPC1 EPC2 EPHA3 EPN2 EPSTI1 ERC1 ERVK3-1 ETV1 ETV6 EVA1C EVL EXOC4 EXOC6 EXOC6B EXOG EXT1 EXT2 EZH1 EZR F10 F2R FABP4 FABP5 FADS2 FAF1 FAF2 FAM107B FAM135A FAM162B FAM20C FAM222B FANCC FBLIM1 FBN1 FBRSL1 FBXL3 FBXL4 FBXO21 FBXO32 FBXO34 FBXW4 FCHO2 FER FEZ2 FGD4 FGF1 FGF14 FGFR4 FHL1 FIGN FILIP1 FILIP1L FIP1L1 FKBP11 FKBP1A FKBP5 FLNA FLYWCH2 FMO3 FN1 FNIP1 FOS FOSB FOSL2 FOXF1 FOXJ3 FOXK1 FOXO1 FOXP1 FRMD3 FRMD4A FRMD4B FRY FST FSTL1 FSTL3 FTO FXYD1 FYTTD1 GAB1 GAB2 GABARAPL1 GABRB2 GADD45B GADD45G GALM GALNT2 GALNT7 GAPDH GARNL3 GAS6 GBP4 GEM GET1 GHR GIGYF2 GIT2 GJC1 GLA GLG1 GLO1 GLS GMCL1 GMFG GNAS GNB4 GNG11 GNPTAB GOLIM4 GOLM1 GOPC GPATCH8 GPHN GPN3 GPR158 GPRIN3 GPSM2 GPX3 GRAMD2B GRK3 GRK5 GSK3A GSTM3 GSTO1 GTF2B GTF2IRD2 GTF3C6 GUK1 GULP1 H1-2 H2AJ H3-3A H3-3B HAGH HCFC1R1 HDLBP HEATR5A HEATR5B HECTD1 HECTD2 HEYL HGF HIC1 HIF1A HIF3A HIGD1B HIP1 HIPK2 HIPK3 HIVEP1 HIVEP2 HIVEP3 HLA-A HLA-B HLA-C HLA-E HLA-F HMCN1 HMGB1 HMGXB3 HMOX2 HNRNPA1 HNRNPA3 HNRNPU HOOK2 HSBP1 HSD17B11 HSP90AA1 HSP90AB1 HSPA1A HSPA1B HSPA2 HSPA8 HSPB1 HSPB6 HSPD1 HSPG2 HSPH1 HYCC1 ICE1 ID3 IER2 IER3 IER5L IFI16 IFI27 IFI6 IFIT3 IFITM1 IFITM2 IFITM3 IFRD1 IFT122 IFT140 IFT38 IFT81 IGF1R IGFBP2 IGFBP3 IGFBP4 IGFBP5 IGFBP6 IGFBP7 IKBIP ILF3 IMMP2L IMPA2 INAFM1 ING1 ING4 INKA2 INMT INPP4B INPP5A INSR IP6K1 IQCB1 IQSEC1 IRAK3 IREB2 IRF1 IRF9 IRS1 IRS2 ISG15 ITGA10 ITGA2 ITGA4 ITGA7 ITGB1 ITM2B ITM2C ITPA ITPR2 ITPRIPL2 ITSN2 IVD JAG1 JAK1 JAK2 JAZF1 JDP2 JPH2 JUN JUNB JUND KALRN KANK3 KANSL1L KANTR KAT6B KAZN KCNE4 KCNK17 KCNK3 KCNK6 KCNT2 KCTD20 KDELR1 KDELR2 KDM4A KDM6A KGD4 KHDC4 KIAA0040 KIAA0232 KIAA0825 KIAA1958 KIDINS220 KIF13A KIF1B KLF12 KLF2 KLF6 KLF9 KLHL20 KLHL23 KMT2C KPNA5 KPNA6 LAMA2 LAMA4 LAMB1 LAMC3 LAMTOR5 LARP1B LBH LCLAT1 LCOR LDB2 LDB3 LDHA LDLR LDLRAD3 LEF1 LENG8 LGALS1 LGALS3BP LGI4 LGR4 LHFPL2 LHFPL6 LIMS1 LIN52 LITAF LMBR1 LMNA LMOD1 LOXL2 LPAR1 LPL LPP LRCH2 LRCOL1 LRIG1 LRP1 LRRC32 LRRC4B LRRC8C LRRTM4 LTBP1 LTBP4 LUC7L2 LUC7L3 LUM LURAP1L LY6E MACROH2A1 MAGI1 MAGT1 MAML2 MAML3 MAN1A2 MAN2A1 MAOA MAP1B MAP3K13 MAP4K3 MAP7 MAP7D3 MAPK8 MAPK8IP3 MAPKAPK2 MARCKSL1 MARK1 MAT2B MAVS MBNL1 MCAM MCL1 MCTP2 MDK MED10 MED13L MED21 MEF2D MEIS1 MERTK MEST METTL15 MGAT5 MIA3 MICAL2 MICALL2 MICU1 MICU3 MIDN MIF MINDY4 MIPOL1 MKLN1 MKNK2 MLH3 MLLT3 MLXIP MMGT1 MMP2 MMUT MOB1B MOB2 MOB3B MON2 MORF4L1 MORF4L2 MOSMO MPDZ MPG MPRIP MRE11 MRPL22 MRPL42 MRPS6 MRPS7 MSH3 MSI2 MSL1 MSL2 MSRB3 MT-ATP6 MT-ATP8 MT-CO1 MT-CO2 MT-CO3 MT-CYB MT-ND4 MT-ND5 MT1A MT1E MT1F MT1M MT1X MT2A MTERF4 MTG1 MTHFD1L MTHFD2 MTIF3 MTMR10 MTMR3 MTREX MTSS1 MTUS1 MUSTN1 MXD4 MXI1 MYC MYH10 MYH11 MYL12B MYLK MYO10 MYO1D MYO1E MYO9A MYOCD MYOF MZT2B NAALADL2 NALCN NAV1 NBEA NBN NBPF14 NCALD NCKAP1 NCKAP5 NCKAP5L NCOA2 NCOA7 NDN NDNF NDRG1 NDRG2 NDUFA12 NDUFA2 NDUFAB1 NDUFAF2 NDUFB10 NDUFC2 NDUFS6 NDUFV2 NECTIN3 NEDD9 NEGR1 NEK7 NENF NEO1 NES NEXN NFATC2 NFATC3 NFE2L1 NFE2L3 NFIA NFIB NFIC NFIL3 NFKBIZ NFU1 NFX1 NIBAN1 NICOL1 NID1 NIPBL NIT2 NKD1 NKTR NME1 NME2 NME3 NME7 NMT1 NNMT NOCT NOL10 NOL3 NOP53 NOTCH2 NPC2 NPEPPS NPIPB5 NPNT NPRL3 NQO2 NR1D2 NR1H3 NR2F1 NR3C2 NR4A1 NR4A2 NR4A3 NRARP NREP NRF1 NRP1 NRXN3 NSMCE2 NSRP1 NT5C2 NT5C3A NT5C3B NTAN1 NTRK3 NUCKS1 NUDT4 NUP107 NUP133 NUP214 NUS1 NVL NXN OAZ2 OGDH OGFRL1 OLFM2 OPTN ORC4 ORC5 OSBPL10 OSBPL9 OSER1 OSMR OSTC OTUD7A OTUD7B OTULINL OXCT1 P4HA1 PABIR3 PACRGL PACS1 PAG1 PALD1 PALLD PALM2AKAP2 PAM PAN3 PARD3 PARD3B PARK7 PARM1 PARP6 PARP8 PARVA PATJ PAWR PAXBP1 PAXX PBDC1 PBRM1 PBX1 PBXIP1 PCF11 PCGF3 PCGF5 PCOLCE PCSK5 PDCD4 PDCD7 PDCL3 PDE1A PDE3A PDE4D PDE4DIP PDE6D PDE8A PDGFA PDIA3 PDLIM1 PDLIM2 PDLIM5 PDLIM7 PDS5A PDXDC1 PDZD2 PDZRN3 PEA15 PEAR1 PELI2 PER3 PFDN5 PFN1 PGAM1 PGLS PHACTR4 PHB1 PHC3 PHF10 PHF21A PHKB PHLDA1 PHLPP1 PHPT1 PHYHIPL PI15 PIAS1 PICALM PID1 PIK3C2A PIK3R1 PIP4K2A PIP5K1B PIR PITPNB PKD2 PKN2 PKNOX2 PLAAT4 PLAGL1 PLAT PLCB1 PLCL1 PLEKHA2 PLEKHA4 PLEKHA5 PLEKHG1 PLEKHG2 PLEKHH2 PLEKHM3 PLOD3 PLS3 PLSCR1 PLTP PLXDC2 PLXND1 PMEPA1 PMP22 PNPLA2 PNRC1 POLR2K POMP POU2F1 PPARG PPCS PPDPF PPIA PPIB PPIC PPM1B PPM1K PPM1L PPP1CB PPP1R10 PPP1R12A PPP1R12C PPP1R15A PPP1R15B PPP1R9A PPP2CA PPP2R5C PPP3CB PRDM1 PRDM11 PRDM2 PRDM6 PRELP PREPL PREX2 PRKAG2 PRKAR1A PRKAR2B PRKCA PRKCB PRKCH PRKD1 PRKG1 PRKX PRNP PRPF40B PRPF8 PRR16 PRRX1 PRSS23 PSMB10 PSMB3 PSMB5 PSMB9 PSME1 PSME2 PSPC1 PTBP2 PTCH1 PTMA PTN PTP4A3 PTPN1 PTPN11 PTPN12 PTPN13 PTPRD PTPRG PUM2 PURA PXYLP1 PYURF QTMAN R3HCC1L R3HDM1 RAB11FIP1 RAB13 RAB20 RAB31 RAB3GAP2 RAB6A RABEP1 RABGAP1 RABGAP1L RAC1 RACK1 RAD21 RAD51B RAD9A RAF1 RALGAPA1 RALGAPA2 RALGAPB RALGPS2 RAN RANBP2 RAP1A RAP1GDS1 RAPGEF1 RAPGEF5 RAPGEF6 RARRES2 RASA3 RASAL2 RASD1 RASL11A RASSF1 RASSF3 RB1CC1 RBBP6 RBL2 RBM12B RBM17 RBM3 RBM6 RBMS1 RBMX RBPMS RCAN2 RCL1 RCOR3 RCSD1 REL RELB RELCH RERE RFX2 RGCC RGL1 RGL3 RGN RGS12 RGS16 RGS2 RGS5 RGS6 RHBDD1 RHOB RHOC RIMS3 RINT1 RIPK1 RNASEH2C RNF122 RNF13 RNF150 RNF152 RNF19A RNF7 RNLS RNPC3 RO60 RP2 RPL10 RPL10A RPL12 RPL13 RPL15 RPL18 RPL18A RPL23 RPL28 RPL29 RPL3 RPL35 RPL7A RPLP1 RPRD1A RPS15A RPS18 RPS2 RPS21 RPS26 RPS3 RPS4X RPS4Y1 RPS5 RPS6 RPS6KA2 RPS6KA5 RPS6KC1 RPS7 RPS9 RRAD RRAS RRAS2 RRBP1 RRN3 RSBN1L RSF1 RSU1 RTL8C RTTN RUNX1 RUNX1T1 RUNX2 RWDD1 RYR2 S1PR3 SAFB SAMD5 SAMHD1 SAP18 SAT1 SBF2 SCAPER SCFD1 SCMH1 SCML1 SCN4B SCN7A SCRN1 SDCBP SDK1 SEC22C SEC24B SEC24D SEC61B SEC61G SELENOW SENP2 SENP5 SENP7 SEPHS1 SEPTIN2 SEPTIN4 SEPTIN9 SERF2 SERINC3 SERPINE1 SERPINH1 SESTD1 SETBP1 SETD2 SF3B6 SFXN1 SGK3 SH3BGRL3 SH3D19 SH3GLB1 SH3RF1 SHOC2 SHROOM2 SIPA1L2 SIPA1L3 SKAP2 SKP1 SLC25A13 SLC25A17 SLC25A36 SLC25A6 SLC2A3 SLC30A5 SLC30A6 SLC35D1 SLC35F5 SLC36A4 SLC38A11 SLC38A2 SLC39A11 SLC44A2 SLC49A4 SLC4A4 SLC5A3 SLC60A2 SLC6A16 SLC71A1 SLC7A2 SLC8A1 SLCO3A1 SLFN11 SLFN5 SLIT2 SLMAP SMAP2 SMARCD2 SMC6 SMG6 SMIM12 SMIM15 SMOC2 SND1 SNED1 SNRPD3 SNU13 SNX14 SNX6 SNX9 SOCS2 SOCS3 SOD1 SOD2 SOD3 SON SORBS1 SORBS2 SORT1 SOX13 SOX4 SOX5 SOX6 SP3 SPARC SPARCL1 SPATA6 SPCS1 SPCS2 SPG11 SPG7 SPIN1 SPON1 SPON2 SPPL3 SPRY1 SPRY2 SPRY4 SPTBN1 SPTSSA SQSTM1 SRGN SRI SRRM1 SRRM2 SRSF10 SRSF3 SRSF5 SRSF7 SRSF9 SSB SSBP1 SSBP2 SSBP3 SSH2 SSR4 SSTR2 STAG1 STARD3NL STARD9 STAT1 STAT3 STAT4 STAT5B STAU2 STEAP4 STING1 STK17B STK3 STK39 STOM STRADB STRN3 STX12 STX7 STXBP4 SUB1 SUMO2 SUN1 SUN2 SUPT3H SURF4 SYMPK SYN3 SYNC SYNE1 SYNGR2 SYNPO2 TACC1 TAF2 TAF3 TAGLN2 TANGO6 TANK TAP2 TARDBP TARS3 TASP1 TAX1BP3 TBC1D1 TBC1D23 TBC1D4 TBCK TBL1XR1 TBPL1 TBX3 TBX5 TCEAL4 TCEAL9 TCIM TCTN3 TDRP TEAD1 TENT2 TENT5A TET3 TEX14 TFDP2 TFPI TGFB2 TGFB3 TGFBI TGFBR3 TGM2 THADA THAP12 THBS1 THOC2 THRB THY1 TIAL1 TIAM2 TIMM8B TIMP1 TIMP3 TINAGL1 TIPARP TLE1 TLE4 TM2D3 TM9SF3 TMBIM6 TMED4 TMEM106C TMEM108 TMEM161B TMEM192 TMEM219 TMEM243 TMEM35B TMEM38B TMEM51 TMEM87A TMOD1 TMOD3 TMPO TMSB10 TMSB4X TMT1A TNC TNFAIP2 TNFAIP3 TNFAIP6 TNFAIP8 TNFRSF10B TNFRSF10D TNFRSF1A TNKS TNNI3K TNRC6B TNRC6C TNS1 TNS2 TOB2 TOM1L2 TOP2B TPI1 TPM1 TPM2 TPPP3 TPT1 TRAF3 TRAPPC2 TRERF1 TRIB1 TRIM2 TRIM56 TRIM69 TRIP12 TRIQK TRIR TRPC3 TRPC6 TRPM7 TSC22D1 TSPAN3 TSPAN8 TSPYL2 TTC14 TTC17 TTLL7 TUBA1A TUBA1B TUBA1C TUBB4B TULP2 TXNDC16 TXNIP TXNRD1 TYW1 UBA2 UBAC1 UBAP2 UBB UBC UBE2A UBE2B UBE2D1 UBE2R2 UBE3A UBE3C UBE4B UBN2 UBQLN1 UBR3 UBR4 UFSP2 UGCG UGGT1 UGGT2 UGP2 UHRF2 ULK1 UMAD1 UNC45A UNC5C UPP1 UQCRC1 UQCRH UQCRQ USF3 USP12 USP25 USP32 USP34 USP47 USP54 USP6NL USP9Y UTRN UTY UVRAG VAMP5 VAMP8 VCAN VCL VEGFA VEZF1 VGLL3 VIM VKORC1 VMP1 VPS13A VPS13D VPS28 VPS35L VPS41 VPS50 VPS53 VPS54 VTI1A WASF2 WASF3 WBP1 WDFY3 WDR27 WDR70 WDTC1 WFDC1 WIPF1 WNT3A WRN WWC1 WWOX WWTR1 XAF1 XKR6 XPR1 XYLT1 YBX1 YLPM1 YTHDC1 YTHDF1 YWHAZ ZBTB16 ZBTB20 ZC3H18 ZC3HAV1 ZCCHC7 ZDHHC17 ZDHHC20 ZEB2 ZER1 ZFAND3 ZFAND5 ZFC3H1 ZFHX3 ZFP36 ZFP36L1 ZHX2 ZHX3 ZMYND11 ZMYND8 ZNF10 ZNF143 ZNF236 ZNF264 ZNF280D ZNF331 ZNF37A ZNF407 ZNF532 ZNF544 ZNF704 ZNF711 ZNF718 ZNF721 ZNF804A ZNF875 ZNRF3 ZRANB2 ZUP1 ZXDC ZYG11B ZZEF1
Column: jciinsight-10-176596-s246.xlsx-S9H-geneID

Genes (1950): AAGAB AAK1 AASS ABAT ABCA1 ABCA10 ABCA6 ABCA9 ABCC3 ABCC9 ABHD17A ABHD5 ABI3BP ABL1 ABL2 ABLIM1 ABLIM2 ABLIM3 ACACB ACADVL ACBD3 ACP5 ACSL4 ACSS2 ACSS3 ACTA2 ACTB ACTG1 ACTN1 ACTN4 ACTR2 ACTR3 ADAM17 ADAM9 ADAMTS12 ADAMTS15 ADAMTS4 ADAMTS8 ADAMTS9 ADAMTSL2 ADAMTSL3 ADD1 ADD3 ADGRB3 ADGRE5 ADGRL3 ADH1B ADH5 ADHFE1 ADI1 ADM ADRA1A ADRA1B AFAP1 AFAP1L1 AFF4 AGAP1 AGO3 AGO4 AHCTF1 AHCYL1 AHI1 AHNAK AHR AIG1 AK6 AKAP10 AKAP12 AKAP13 AKAP6 AKAP9 AKIRIN1 AKR1C1 AKT3 ALCAM ALDH1A1 ALDH1L1 ALDH6A1 ALDH7A1 ALG13 ALKAL2 ALPK3 AMOTL1 AMOTL2 ANAPC16 ANGPT1 ANGPTL1 ANGPTL2 ANGPTL4 ANK2 ANKDD1A ANKH ANKRD10 ANKRD17 ANO1 ANO6 ANTXR1 ANTXR2 ANXA1 ANXA2 ANXA4 ANXA5 ANXA6 AOX1 APCDD1 APEX1 APLP2 APOC1 APOL6 APP APPL2 ARAP2 ARCN1 ARF1 ARF4 ARFGAP3 ARGLU1 ARHGAP10 ARHGAP20 ARHGAP28 ARHGAP29 ARHGAP42 ARHGAP6 ARHGDIA ARHGEF12 ARHGEF26 ARHGEF28 ARHGEF40 ARID5A ARID5B ARIH1 ARL13B ARL6IP5 ARPC3 ARPC5L ARSB ASAP2 ASB3 ASCC1 ASCC3 ASPN ATAD2B ATF3 ATF4 ATF7IP ATG10 ATG2B ATM ATOH8 ATOSA ATP13A3 ATP1B1 ATP1B3 ATP2B4 ATP5F1C ATP5MC3 ATP5PF ATP6V0A1 ATP8A1 AUH AUTS2 AXIN2 AXL B2M B3GNT5 B4GALT1 B4GALT5 BACH1 BAG2 BAG3 BAMBI BAZ1A BBX BCAT1 BCAT2 BCCIP BCKDHB BCL2 BCL3 BCL6 BCLAF1 BDH2 BGN BHLHE40 BICD1 BICRAL BIRC2 BIRC3 BLVRB BLZF1 BMERB1 BMP4 BMP5 BMPER BMPR2 BNC2 BNIP3 BNIP3L BRAF BRWD1 BRWD3 BSDC1 BTAF1 BTBD1 BTBD8 BTBD9 BTG3 BZW1 BZW2 C11orf96 C15orf61 C1QA C1QB C1R C1RL C1S C1orf21 C1orf56 C3 C7 CA3 CAB39 CAB39L CABLES1 CACHD1 CACNA1D CACNA2D3 CACNB2 CACUL1 CALCOCO2 CALD1 CALM1 CALM2 CALR CALU CAMK2D CAMKMT CAPZA1 CAPZA2 CARF CARMIL1 CASK CASP4 CATSPERB CAV1 CBFB CBLB CBR4 CBX7 CCBE1 CCDC102B CCDC138 CCDC186 CCDC68 CCDC69 CCDC85B CCL11 CCL2 CCN1 CCN4 CCN5 CCNB1IP1 CCND1 CCND3 CCNG2 CCNH CCNL1 CCR1 CCSER2 CCT2 CD14 CD302 CD44 CD55 CD74 CD82 CD9 CDC27 CDC42EP4 CDC42SE1 CDH13 CDH23 CDK14 CDK17 CDK19 CDKL5 CDKN1A CDKN1C CEBPB CEBPD CECR2 CELF2 CEMIP CEMIP2 CEP295 CERS6 CES1 CFAP210 CFAP69 CFD CFL1 CH25H CHCHD2 CHD1 CHD2 CHPT1 CHRDL1 CHST11 CHST15 CHSY1 CHSY3 CIAO2B CIB1 CLASP1 CLEC2D CLIP1 CLIP2 CLIP4 CLSTN2 CLTC CLU CMC1 CMC2 CMIP CMKLR1 CMSS1 CMTM6 CMYA5 CNBP CNN3 CNNM2 CNST CNTLN COL13A1 COL14A1 COL15A1 COL18A1 COL1A1 COL21A1 COL27A1 COL4A1 COL4A2 COL5A1 COL5A2 COL6A1 COL6A3 COL8A1 COPA COPE COPG2 CORO1C CORO6 COX17 COX6A1 COX6C COX7B COX7C COXFA4L2 CPEB2 CPED1 CRACD CRADD CREB3L2 CREB5 CREBRF CREM CRIM1 CRIP1 CRIP2 CRISPLD2 CRY1 CRYBG3 CSF1 CSGALNACT1 CSGALNACT2 CSNK1A1 CSRNP1 CSRP1 CSRP2 CSTB CSTF3 CTDSPL CTNNAL1 CTNNB1 CTPS1 CTSC CTSD CTSL CTSS CTTNBP2 CTTNBP2NL CWC15 CXCL12 CYBA CYBRD1 CYCS CYP20A1 CYP39A1 CYP3A5 CYP4B1 CYP4X1 CYP7B1 CYSTM1 CYTH3 D2HGDH DAAM1 DAB2IP DACH1 DAPK1 DAPK2 DBT DCBLD1 DCLK1 DCLK2 DCUN1D1 DCXR DDAH1 DDI2 DDIT4 DDT DDX10 DDX17 DDX18 DDX21 DDX3Y DDX5 DECR1 DEGS1 DENND2A DENND2B DENND4A DENND5A DENND6A DEPP1 DGCR2 DGKD DHRS7B DHTKD1 DHX29 DHX36 DHX9 DIAPH2 DIP2C DIPK1A DLC1 DLG5 DNAJA1 DNAJB1 DNAJB11 DNAJC1 DNAJC2 DNAJC7 DNMBP DNMT1 DNTTIP2 DOCK10 DOCK4 DPH3 DPY19L4 DPYSL3 DRAP1 DRC8 DSE DSEL DSN1 DUSP1 DUSP14 DUSP6 DYNC1I2 DYNC2H1 DYNLL1 DYNLRB1 DYNLT1 DYRK3 EBF1 EBPL ECD ECE1 ECHDC2 ECHDC3 EDA EDEM3 EDIL3 EDNRA EEF1G EEF2K EEIG2 EFCC1 EGFL6 EGLN1 EGLN3 EGR1 EHBP1 EHD2 EIF1 EIF1B EIF2AK3 EIF2S1 EIF3A EIF3H EIF4A1 EIF4E EIF4EBP2 EIF4G2 EIF4G3 EIF5 ELF2 ELK3 ELL ELL2 ELMO1 ELN ELOC ELOVL5 EML4 EMP1 EMP2 ENAH ENG ENOX1 ENPEP ENPP2 ENSA EOGT EP300 EPAS1 EPB41L3 EPB41L5 EPG5 EPHA3 EPHB6 EPS15 EPSTI1 ERC1 ERCC1 ERCC8 ERH ERICH1 ESYT2 ETF1 ETFA ETHE1 ETS1 ETS2 ETV1 ETV5 ETV6 EVI5 EWSR1 EXOC4 EXOC6B EXT1 EYA4 EZH1 EZR F10 FABP4 FADS3 FAM107B FAM133B FAM13A FAM168A FAM177A1 FAM184A FAM76A FANCC FAP FARP1 FARP2 FAS FAT1 FAT4 FAXDC2 FBLN1 FBLN5 FBN1 FBP1 FBXL20 FBXL4 FBXL7 FBXO11 FBXO32 FBXO42 FDX1 FGD4 FGF10 FGF14 FGF2 FGF7 FGFR1 FGFR4 FHL1 FHL2 FHOD1 FIBIN FIGN FILIP1 FILIP1L FKBP5 FLRT2 FMNL2 FMO2 FNDC3A FNDC3B FNIP1 FOS FOSB FOSL1 FOXK2 FOXN3 FOXO1 FOXO3 FOXP1 FOXP2 FRAS1 FRMD4B FRMD6 FRS2 FRYL FSIP1 FSTL1 FTL FUBP1 FUS FYN FYTTD1 G0S2 GAB1 GAB2 GABPB1 GADD45A GADD45B GALNT10 GALNT15 GALNT17 GALNT2 GAREM1 GAS6 GAS7 GASK1A GATA6 GATAD2A GBF1 GBP1 GCDH GCH1 GCLM GCSH GDF10 GEM GFOD1 GFPT1 GFPT2 GGT5 GHR GLI2 GLIS3 GLMN GLRX GLUD1 GLUL GNA12 GNA13 GNA14 GNG2 GNL1 GNL2 GNL3 GNPTAB GOLGA4 GPATCH2 GPATCH4 GPBP1 GPC6 GPCPD1 GPM6B GPR176 GPX3 GPX4 GRB10 GRIA1 GRK3 GRK5 GSN GSTM3 GSTO1 GSTT2B GTF2A2 GTF2B GTF2F2 GTPBP6 GUCY1A1 GUCY1A2 GUCY1B1 GULP1 GXYLT2 GYPC H1-0 H1-2 H1-4 H2AC20 H2AJ H4C3 H6PD HADHA HADHB HAS2 HAT1 HBEGF HDAC2 HDAC4 HDAC5 HDGFL3 HDX HEATR5B HECTD1 HELZ HERC2 HES4 HGF HIBADH HIC1 HIF1A HIF3A HIP1 HIPK1 HIPK3 HIVEP1 HIVEP2 HIVEP3 HK1 HLA-A HLA-B HLA-C HLA-DPA1 HLA-DPB1 HLA-DQA1 HLA-DQA2 HLA-DQB1 HLA-DRA HLA-DRB1 HLA-DRB5 HLA-E HLF HMG20A HMGCLL1 HNMT HNRNPA0 HNRNPF HNRNPH1 HNRNPLL HNRNPU HS2ST1 HS3ST2 HSD17B11 HSD17B12 HSD17B4 HSP90AA1 HSPA5 HSPA9 HSPB8 HSPD1 HSPE1 HSPH1 HYCC1 IARS1 ICAM1 ID2 ID3 IER3 IER5 IFI16 IFI6 IFNAR2 IFNGR1 IFNGR2 IFT43 IFT57 IGF2BP2 IGF2R IGFBP4 IGFBP6 IGFBP7 IGSF10 IL11RA IL15RA IL16 IL1R1 IL1RAP IL32 IL4R IL6 IL6R IL6ST ILF2 ILF3 ILK ILRUN IMMP2L IMPDH2 INMT INO80D INPP4B INPP5A INSR INTS6 IPO7 IQCB1 IQCJ-SCHIP1 IRF1 IRF2BP2 IRS2 ITGA1 ITGA2 ITGA8 ITGA9 ITGBL1 ITM2B ITPKC ITPR1 ITPR2 ITSN1 IVD IVNS1ABP IWS1 JADE1 JAK2 JARID2 JDP2 JMJD1C JUN JUNB JUND KALRN KANK1 KANSL1L KANTR KAT2B KAT6B KAZN KCMF1 KCNK6 KCNS3 KCTD12 KCTD20 KCTD3 KDM3A KDM4B KDM5B KDM6B KDR KDSR KIAA0232 KIF13A KIF13B KIF26B KIF5B KIFC3 KITLG KLF10 KLF15 KLF2 KLF4 KLHL18 KLHL24 KLHL42 KPNA1 KPNA4 KREMEN1 KSR1 L3MBTL4 LAMA2 LAMA4 LAMB1 LAMC1 LAMC3 LAP3 LARGE1 LARP4 LARS1 LBH LDAF1 LDB2 LDHA LDHB LDLR LDLRAD4 LEPR LEPROT LGMN LGR4 LHFPL2 LHFPL6 LIF LIFR LIMA1 LIMCH1 LIMS1 LITAF LMBRD1 LMNA LMO4 LMO7 LMOD1 LNPEP LONRF3 LOX LOXL1 LPAR1 LPIN1 LRCH1 LRFN5 LRIG3 LRMDA LRP1 LRP10 LRRFIP1 LRRK1 LRRK2 LRRN3 LSAMP LSS LTBP1 LTBP2 LTBP4 LUC7L2 LUM LUZP1 LXN LYZ MACROD2 MACROH2A1 MAF MAFF MAGT1 MAL MALRD1 MAMDC2 MAML2 MAML3 MAN1A1 MANEA MAOA MAP1B MAP2 MAP2K1 MAP2K3 MAP2K5 MAP3K14 MAP3K3 MAP4 MAP4K3 MAP4K4 MAP4K5 MAP7D3 MAPK1 MAPK10 MAPK14 MAPK1IP1L MAPK6 MAPK8 MAPKAPK2 MAST2 MAT2A MAVS MB21D2 MBD5 MBNL1 MBNL2 MCCC1 MCL1 MCOLN2 MDFI MDK MDM2 MDM4 ME3 MECOM MED27 MEF2A MEOX2 MERTK MEST METRNL MFAP3 MFAP4 MFGE8 MGP MGST1 MGST3 MICAL2 MICAL3 MICALL2 MID1 MIDN MIF MIGA1 MINDY4 MITF MLH3 MLLT10 MLYCD MME MMP19 MMUT MOB3B MOB4 MOSMO MOXD1 MPDZ MPHOSPH10 MPHOSPH6 MPRIP MPST MPZL1 MRC2 MRPL32 MRPL41 MRTFA MSRA MT-ATP8 MT-CO2 MT-ND2 MT-ND3 MT-ND4 MT-ND4L MT-ND5 MT-ND6 MT1A MT1X MT2A MTAP MTCL2 MTFR1 MTHFD1 MTHFD1L MTHFR MTMR4 MTUS1 MUSK MXI1 MYADM MYC MYCBP2 MYH10 MYH9 MYL12B MYL6 MYL9 MYLK MYO10 MYO1B MYO6 MYOF NAA15 NAA25 NAA50 NAALADL2 NABP1 NAF1 NAMPT NANS NAPA NAV2 NCALD NCAM2 NCEH1 NCKAP5 NCOA2 NCOA3 NDEL1 NDRG2 NEBL NEDD9 NEGR1 NEK6 NEK7 NEXN NFASC NFATC1 NFATC2 NFE2L2 NFIA NFIC NFIL3 NFKB1 NFKB2 NFKBIA NFKBIZ NHLRC3 NHS NHSL2 NIBAN2 NID1 NIFK NIP7 NKD1 NLGN4Y NME2 NNT NOL10 NOLC1 NOP10 NOP2 NOP58 NOVA1 NPAS2 NPEPPS NPNT NR1D2 NR2C1 NR2F1 NR2F2 NR3C2 NR4A1 NR4A2 NR4A3 NRIP1 NRP1 NRP2 NSMAF NT5DC3 NTNG1 NUAK1 NUBPL NUCLEOLIN NUFIP2 NUP153 NUP58 NUP98 NXN NXT1 OAZ1 OBSL1 ODC1 ODF2L OGA OLFML2A OMD OPHN1 OSBPL8 OSBPL9 OSMR OTUD7B OXCT1 P2RY1 PABPC1 PACS1 PACSIN2 PAG1 PALLD PALM2AKAP2 PANX1 PAPPA PAPSS2 PARD3 PARD3B PARP14 PARP4 PARVA PBX1 PBX3 PCCA PCDH15 PCDH7 PCED1B PCF11 PCNX4 PCSK5 PCYOX1 PDCD5 PDE1C PDE3A PDE3B PDE4B PDE4D PDE4DIP PDE5A PDE7A PDE7B PDGFRA PDGFRB PDIA3 PDIA5 PDK4 PDLIM1 PDLIM3 PDLIM5 PDLIM7 PDP1 PDXDC1 PDZD2 PEBP1 PELI1 PELI2 PER1 PER2 PER3 PFDN1 PFDN2 PFN1 PGAP1 PGAP2 PGM3 PHACTR2 PHB1 PHC3 PHEX PHF10 PHF20 PHKB PHLDA1 PHLDB1 PHLDB2 PHLDB3 PHTF1 PICALM PID1 PIEZO2 PIGL PIGN PIK3CA PIK3R1 PIM1 PITPNB PITPNC1 PKD2 PKN2 PKP4 PLA2G4A PLA2R1 PLAA PLAAT4 PLAUR PLEKHA2 PLEKHA4 PLEKHA5 PLEKHA6 PLEKHF1 PLEKHH2 PLIN2 PLK3 PLOD2 PLP2 PLPP1 PLSCR1 PLTP PLXDC2 PLXNA2 PLXNA4 PMEPA1 PNO1 PNPLA8 PNPT1 PNRC1 PODN POLR1C POLR1F POMP PPA1 PPARA PPARD PPARG PPARGC1A PPIL4 PPL PPM1B PPM1K PPM1L PPME1 PPP1CB PPP1R12B PPP1R14A PPP1R15A PPP1R15B PPP1R3C PPP2CA PPP3R1 PPRC1 PRDM6 PRDX1 PRDX6 PRELP PREX2 PRH1 PRICKLE2 PRKAA2 PRKAB2 PRKAG2 PRKCA PRKCE PRKD1 PRPF38B PRR16 PRRC2C PRRG1 PRRX1 PSAP PSD3 PSMA1 PSMA3 PSMA4 PSMA6 PSMA7 PSMB3 PSMC4 PSMC6 PSMD1 PSMD12 PSMD14 PSME2 PSME4 PSTPIP2 PTBP3 PTCH1 PTCHD4 PTEN PTGDS PTGER4 PTGIR PTGR1 PTGS2 PTH1R PTK2 PTMA PTPN1 PTPN13 PTPN14 PTPN2 PTPRE PTPRG PTPRK PTPRM PTPRQ PTPRS PTTG1IP PTX3 PXMP2 QSOX1 QTRT2 R3HDM2 RAB21 RAB27A RAB3GAP1 RAB8B RABGEF1 RACK1 RAI2 RALGAPA1 RALGAPA2 RAMP1 RAN RANBP2 RANBP3L RAP1B RAPGEF2 RAPGEF5 RAPH1 RARA RARRES1 RARRES2 RASAL2 RASGEF1B RASL12 RASSF8 RAVER2 RB1 RBL2 RBM17 RBM25 RBM3 RBM33 RBMS1 RBMS3 RCAN1 RCN2 RCOR1 RDH10 REEP3 REL RELB RERG REV3L RFTN1 RFX2 RFX3 RGS2 RGS22 RGS3 RHOB RHOT1 RICTOR RIDA RIF1 RIGI RIN2 RIN3 RLF RND3 RNF10 RNF122 RNF13 RNF169 RNF182 RNF213 RNGTT ROBO1 ROBO2 ROCK2 ROR1 ROR2 RORA RPL10A RPL12 RPL13A RPL17 RPL18 RPL18A RPL21 RPL23 RPL27A RPL3 RPL31 RPL34 RPL35A RPL36 RPL36A RPL37 RPL37A RPL38 RPL39 RPL41 RPL5 RPL7A RPL8 RPLP0 RPLP1 RPLP2 RPN1 RPS10 RPS11 RPS12 RPS14 RPS15A RPS16 RPS17 RPS18 RPS2 RPS21 RPS24 RPS26 RPS27 RPS28 RPS29 RPS3 RPS6KA2 RPS6KA3 RPS8 RPS9 RPSA RPTOR RRAD RRBP1 RREB1 RRP12 RSPO2 RSRC2 RSRP1 RTN4 RTRAF RUFY3 RUNX1 RUNX1T1 RUSC2 RWDD1 RYR2 S100A10 S100A11 S100A16 S100A4 S1PR3 SAA1 SAMD4A SAMD4B SAMD8 SAMHD1 SAP18 SASH1 SAT1 SBDS SBNO2 SCARB2 SCLT1 SCMH1 SCML1 SCN7A SDAD1 SDCBP SDCCAG8 SDK1 SDK2 SEC23B SEC23IP SEC24D SEC61B SEC61G SECISBP2 SEMA3C SEMA3D SEMA4A SENP5 SENP7 SEPTIN6 SEPTIN9 SERINC1 SERINC3 SERPINA3 SERPINB1 SERPINB9 SERPINE1 SERPING1 SERTAD1 SESN3 SETBP1 SETX SF3B6 SFPQ SFRP4 SFT2D2 SGCD SGCG SGIP1 SGK1 SGMS1 SGMS2 SH3BGRL SH3BGRL3 SH3BP4 SH3D19 SH3KBP1 SH3PXD2A SH3PXD2B SH3RF1 SH3RF3 SHMT1 SIK2 SIK3 SIPA1L2 SKI SKIC3 SKIL SLC16A1 SLC16A12 SLC16A7 SLC19A2 SLC1A3 SLC20A1 SLC24A3 SLC25A27 SLC25A37 SLC25A5 SLC2A3 SLC30A7 SLC35D4 SLC35E3 SLC37A3 SLC38A2 SLC39A11 SLC40A1 SLC44A1 SLC4A7 SLC60A2 SLC7A8 SLCO3A1 SLFN11 SLFN5 SLIT2 SLIT3 SLK SMAD7 SMARCA2 SMARCD2 SMCHD1 SMG6 SMIM14 SMIM41 SMIM7 SMPDL3A SMS SMTN SMURF1 SNAI2 SNAP25 SNCA SNRNP70 SNRPB SNRPD1 SNX25 SNX29 SNX9 SOCS3 SOD2 SOD3 SORBS1 SORT1 SOX13 SOX4 SOX5 SOX6 SPARC SPARCL1 SPATA13 SPATA6 SPECC1L SPIDR SPON2 SPPL3 SPRED1 SPRED2 SPRY2 SPSB1 SPTAN1 SPTBN1 SPTSSA SREBF1 SRFBP1 SRGAP1 SRGN SRP14 SRP19 SRP9 SRPX SRPX2 SRRM1 SRSF10 SRSF2 SRSF3 SRSF4 SRSF5 SRSF7 SSBP2 SSBP3 SSBP4 SSH1 SSH2 SSPN SSU72 ST3GAL1 ST3GAL5 ST6GALNAC5 STAG2 STARD9 STAT1 STAT2 STAT3 STAU1 STEAP2 STEAP4 STIM2 STING1 STK17A STK3 STK35 STON2 STRADB STRN3 STX12 STX7 STXBP4 STXBP5 SUB1 SUGCT SUN2 SUSD6 SVEP1 SVIL SYAP1 SYF2 SYN3 SYNJ2 SYNPO2 SYT17 SYTL2 SYTL4 TACC1 TAF2 TAGLN TAGLN2 TAPBP TARS3 TASOR2 TASP1 TBC1D4 TBC1D5 TBCK TBK1 TBL1XR1 TBX19 TBX2 TBX3 TBX4 TBX5 TC2N TCEAL1 TCEAL3 TCEAL4 TCF7L1 TCF7L2 TCIM TEAD1 TEAD4 TEF TENM1 TENM2 TENM3 TERF2IP TET2 TEX10 TFDP2 TFG TFPI TGFB3 TGFBR1 TGFBR3 TGM2 TGOLN2 THBS1 THBS2 THRA THSD4 TIGAR TIMP1 TIMP3 TIPARP TIPE3 TLE4 TLE5 TLN1 TLN2 TM7SF3 TMEM108 TMEM117 TMEM132C TMEM14C TMEM165 TMEM176A TMEM176B TMEM192 TMEM200A TMEM220 TMEM259 TMEM260 TMEM263 TMEM41B TMEM43 TMEM51 TMEM59 TMEM70 TMOD1 TMOD3 TMSB10 TMSB4X TMT1A TMTC3 TNC TNFAIP2 TNFAIP3 TNFAIP6 TNFAIP8 TNFRSF10B TNFRSF10D TNFRSF11B TNFRSF12A TNFRSF19 TNFRSF1A TNRC18 TNRC6A TNRC6B TNS1 TNS2 TNXB TOB1 TOMM7 TOX2 TOX4 TP53BP2 TPCN1 TPM3 TPM4 TPR TPRG1 TRAF3 TRAK1 TRAK2 TRAM2 TRHDE TRIB1 TRIM44 TRIM8 TRIO TRMT10C TRPC4 TRPC6 TRPS1 TSC22D1 TSC22D2 TSC22D3 TSEN2 TSHZ2 TSHZ3 TSPAN3 TSPAN4 TSPAN8 TSPAN9 TTC17 TTC28 TTC3 TTC38 TTC39C TUBA1A TUBA1B TUBB4B TUBB6 TWIST2 TXLNA TXN TXNDC11 TXNDC16 TXNIP TXNL1 TXNL4A TXNRD1 TYMP UAP1 UBA2 UBAP1 UBASH3B UBB UBC UBE2E1 UBE2G2 UBE2H UBE2J1 UBE2N UBE4B UBL3 UBR1 UBR2 UBR4 UBXN4 UCK2 UFM1 UGCG UPF2 USO1 USP15 USP16 USP33 USP36 USP37 USP42 USP48 UST UTP3 UTRN UVRAG VAMP5 VAMP8 VASN VAV2 VCAN VEGFA VEGFC VGLL3 VMP1 VPS13C VPS37B VPS8 VSIG10 VSIR VSTM4 WARS1 WASF2 WASF3 WASHC4 WBP2NL WDFY3 WDPCP WDR43 WNT2 WSB1 WTAP WWP1 XBP1 XPO1 XPR1 XRCC5 XRN2 XYLT1 YAF2 YAP1 YARS1 YBX3 YPEL2 YTHDC2 YTHDF3 YWHAG YWHAZ ZBTB16 ZBTB21 ZBTB38 ZC3H15 ZC3H6 ZC3HAV1 ZCCHC24 ZEB1 ZFAND3 ZFAND5 ZFHX3 ZFP36 ZFP36L1 ZFTRAF1 ZFYVE16 ZHX2 ZHX3 ZMAT3 ZMIZ1 ZMYND8 ZNF10 ZNF106 ZNF141 ZNF235 ZNF24 ZNF274 ZNF277 ZNF280D ZNF292 ZNF331 ZNF33B ZNF410 ZNF438 ZNF503 ZNF521 ZNF608 ZNF680 ZNF704 ZNF706 ZNF800 ZSCAN18 ZSWIM6
Column: jciinsight-10-176596-s246.xlsx-S10H-geneID

Paper: PMC12128974 (part 4 of 5)
